Source: Rummagene, which extracts columns of genes from supplementary tables. Genes are given as human symbols even where the study used another organism, and not in the table's order.

Genes (25): IL13, IL27, CALCA, IL3, CXCL11, CCL1, CCL2, CCL11, CXCL9, CCL17, IL17A, CXCL10, IL5, IL7, TNF, TREM1, CCL5, TIMP1, IL1RN, IL6, ICAM1, CXCL13, IL10, IL4, IL2
Column: suppltables1_310725_pyaf072.pdf-0-Unnamed_0

Paper: PMC12542986
